Paper: PMC7422677 (part 1 of 2)
Gene lists read by software from the paper's tables and supplementary files (Rummagene). Names were converted to human gene symbols, whatever the organism studied; row order is not kept.

Column: 41586_2020_2559_MOESM4_ESM.xlsx-Placental_trophoblast-name
Caption: general DNase I sensitivity baseline. Quantification of the enrichment of congruently annotated DHSs around 56,83**2**  Supplementary Table 2 | Gene labeling spreadsheet. Spreadsheet with per-component gene labelings
Genes (1084): A2ML1, AAR2, ABCA12, ABCB9, ABCC10, ABCC8, ABCF3, ABHD8, ABLIM2, ACAN, ACBD6, ACER1, ACKR2, ADAM12, ADAMTSL4, ADCY7, ADGRA2, ADPRS, AHSA1, AIPL1, AK1, ALDH3B1, ALDH3B2, ALDH8A1, ALKBH4, ALKBH7, ALPL, AMT, AMZ1, ANAPC11, ANGPTL4, ANKLE1, ANKRD11, ANKRD24, ANKRD6, ANO7, ANXA8L1, AOC1, AP1B1, AP2A2, AP2M1, AP2S1, AP4M1, AP5B1, APBA3, APOL2, APOL4, APOL5, ARAP1, ARF4, ARFIP1, ARHGAP9, ARHGEF16, ARHGEF39, ARHGEF40, ARL10, ARL14EPL, ARMC6, ARMS2, ASAP3, ASCC2, ASH1L, ASIC5, ASPSCR1, ATF3, ATG4C, ATOH8, ATP1A3, ATP1A4, ATP2A1, ATP6V0E1, ATP6V1C2, ATRIP, AXDND1, AZGP1, B3GAT1, B4GALNT4, B4GALT1, BABAM1, BACE2, BAD, BAIAP2L1, BCAN, BCAR3, BCL2L12, BCL7C, BICRA, BIN2, BLTP3B, BRCA2, BRD4, BRD7, BRF1, BRICD5, BRME1, BRMS1, BTBD6, BZW2, C10orf90, C11orf16, C1QTNF6, C1orf115, C1orf167, C2CD3, C4BPA, C5orf52, CA12, CA9, CACNA1C, CACNA1D, CACNA1F, CALHM1, CAMK2G, CAMKV, CAPN12, CARM1, CARS1, CASTOR2, CATIP, CATSPER4, CATSPERD, CBL, CCDC116, CCDC125, CCDC142, CCDC166, CCDC180, CCDC183, CCDC30, CCDC33, CCDC51, CCDC57, CCDC69, CCL25, CCNC, CCP110, CCR3, CD19, CD300LG, CD7, CD99L2, CDC42BPG, CDCP2, CDH1, CDH16, CDH4, CDK3, CDK5RAP2, CDK7, CDYL, CDYL2, CEACAM16, CELF4, CELSR1, CEP295NL, CEP41, CERCAM, CERS4, CES2, CETP, CFAP300, CFAP45, CFAP46, CFAP57, CHMP1A, CHRM5, CHRNA6, CIDEC, CLASRP, CLCNKA, CLCNKB, CLEC6A, CLEC9A, CLIP2, CLK3, CLN3, CLNK, CLPP, CLSTN3, CLTB, CMIP, CMKLR2, CMTM4, CNKSR1, CNOT12, CNPY4, CNTNAP1, COASY, COL4A2, COL5A1, COPE, CPT1A, CRAT, CREB3L2, CREBRF, CRELD2, CRISPLD2, CROCC, CSF2RB, CSNK1D, CSNK1E, CST11, CTBP2, CTRB2, CTRC, CTSD, CUX1, CYB5D2, CYB5R2, CYP11A1, CYP19A1, DAB2IP, DACT2, DACT3, DAG1, DAGLB, DAPK3, DAW1, DAZAP2, DCAF1, DCAF11, DCHS1, DCTN2, DDA1, DDX3X, DDX41, DDX56, DDX59, DEF8, DEFB4B, DENND2A, DERL2, DFFB, DHPS, DHRS3, DHX37, DHX57, DIDO1, DIO2, DIP2C, DLG5, DLGAP4, DLK2, DNAH14, DNAI1, DNAJA1, DNAJB6, DNASE1L2, DNM2, DNMT3B, DOCK1, DOCK8, DOT1L, DPH2, DPP9, DPPA2, DPRX, DPYSL4, DRC11L, DRC3, DRC5, DRC8, DRD2, DRICH1, DVL1, DVL3, DYNC1H1, E4F1, EBI3, ECHDC2, EDC4, EDDM3A, EFHD1, EGFR, EIF2AK2, EIF4A3, EIF5A, ELF4, ELL, ENOPH1, ENTREP3, EPHA2, EPHA8, EPHB2, EPHB4, EPHX3, EPS8L1, EPSTI1, ERBB2, ERCC1, ERGIC1, ERVV-1, ERVV-2, ERVW-1, ESYT2, ETFBKMT, ETHE1, ETNK2, EVI5L, EVPL, EVPLL, EZR, FADS3, FAM110A, FAM131C, FAM156A, FAM163A, FAM178B, FAM89A, FANCE, FBLN1, FBN3, FBRSL1, FBXL18, FBXO2, FBXO24, FBXO36, FBXO44, FCGRT, FES, FGD3, FGD5, FGF22, FGR, FHIP2B, FLNB, FLOT2, FLVCR2, FOXJ3, FOXP4, FOXR1, FPR3, FRS2, FSTL1, FSTL3, FUS, FUT9, FXYD5, GAA, GALNT18, GALR3, GARIN4, GATA3, GATD1, GBA1, GCAT, GCM1, GCN1, GCSH, GDF15, GDPD3, GDPD5, GFRA2, GGA2, GGA3, GINS2, GIPC1, GIT2, GLDN, GLRA3, GLTP, GMEB2, GNA12, GNA15, GNAT1, GOLGA2, GPAA1, GPATCH3, GPBAR1, GPC4, GPIHBP1, GPN1, GPR32, GPRIN1, GRAMD2A, GRB7, GREB1, GREB1L, GRHL1, GRIK3, GSE1, GSTA3, GTF2A1L, GTF2A2, GTF2F1, GTF2I, GTF3C1, GYS1, HACE1, HAMP, HAS1, HDAC5, HERPUD1, HES2, HEXB, HHLA1, HIGD2A, HIP1, HIPK4, HK1, HMCN2, HMGN3, HNRNPC, HOOK2, HPCAL1, HPGD, HSD11B2, HSD17B1, HSD17B14, HSP90AA1, HSPA1L, HTR3E, IFITM10, IFNA1, IFRD1, IFT140, IGFLR1, IGSF21, IGSF5, IL10RB, IL11RA, IL1RAP, IL27RA, IL2RB, IL40, ILF3, INPP5B, INSL4, INSR, INTS11, IRF3, IRF9, IRGC, ISM2, ITGA5, ITGAX, ITGB2, ITGB6, ITIH3, ITIH5, ITPA, ITPKC, JADE3, JAKMIP3, JDP2, JPT1, KASH5, KCNA10, KCNH4, KCNJ12, KCNJ18, KCNK16, KCNN3, KCNN4, KCTD3, KDELR2, KEAP1, KHDC1L, KIAA0232, KIAA1671, KIAA2013, KIF21B, KIF3C, KIR2DL1, KLC1, KLHL21, KLHL22, KLHL26, KMO, KMT2B, KPNA7, KRABD1, KRT15, KRT18, KRT19, KRT36, KRT82, KSR1, KYNU, L2HGDH, LAD1, LCE2A, LCN12, LDLR, LGALS2, LGI3, LGMN, LIM2, LIMA1, LIMK2, LIN28B, LLGL1, LMNB2, LOC102724971, LPCAT3, LRCH4, LRCOL1, LRG1, LRIT1, LRIT2, LRP8, LRPAP1, LRRC23, LRRC25, LRRC32, LRRC56, LRSAM1, LSM2, LTO1, LUC7L, LVRN, LY6D, LYRM2, MAEA, MAFF, MAFK, MAG, MAGEA10, MAN2B2, MANF, MAP2K2, MAP3K6, MAP4K2, MAPK11, MAPK8IP3, MAPRE1, MAPT, MAVS, MBD3, MBD6, MBNL3, MCM4, MCM7, MCUB, MEAK7, MECR, MED12, MED24, MEFV, MEIOSIN, MEN1, METTL27, MEX3D, MGME1, MICOS13, MICU3, MIIP, MKRN3, MLPH, MLST8, MMACHC, MMP11, MMP19, MMP24, MOB3B, MORF4L1, MPND, MPV17L2, MPZL1, MRNIP, MRPL34, MRPL48, MRPS7, MRTFA, MTARC1, MTARC2, MTCL2, MTMR14, MTMR4, MTMR7, MUC3A, MX1, MXD3, MYADML2, MYBPC2, MYCBPAP, MYLIP, MYO10, MYO15A, MYO5C, MYO7A, MYO9B, MYPOP, MZF1, NAA11, NAA60, NAGLU, NANS, NARF, NAV1, NBPF1, NCKAP5L, NCKIPSD, NDE1, NDUFA7, NDUFS7, NECTIN2, NEK6, NEU2, NFIC, NIBAN2, NKAIN1, NLGN2, NLRP7, NLRP9, NME9, NMRK2, NOL12, NOL6, NOL9, NOP16, NOS2, NOTUM, NPC1, NRG2, NRG4, NRL, NRP2, NRXN2, NSG1, NTAN1, NTNG2, NTSR1, NUAK2, NUF2, NUP210, NUP210L, NXNL1, OAF, OR1L8, OR2L3, OR2T11, OR4N2, OR52K1, OR5H1, OR5H14, OR8S1, OSBPL2, OTOF, OTUB2, P2RX4, PACS1, PACS2, PADI1, PADI2, PADI3, PAK4, PAK6, PAPPA2, PAQR6, PARVA, PAXX, PC, PCDH1, PCK2, PDE2A, PDE4C, PDE6G, PDLIM7, PEAK3, PEF1, PFKP, PGAP3, PGC, PGF, PGLS, PGPEP1, PHF13, PHRF1, PIAS4, PICK1, PIF1, PISD, PKD1L2, PKIB, PLA1A, PLA2G4B, PLA2G4D, PLD3, PLEKHG4, PLEKHG5, PLEKHG6, PLEKHN1, PLIN4, PLK5, PLOD1, PLPP7, PLPPR3, PLXNA2, PLXNA3, PMF1, PMF1-BGLAP, PNKD, PNPLA1, PNPLA3, POGLUT3, POLH, POP4, POR, POTEC, POTEH, POU2F3, PPARD, PPIL2, PPP2R3B, PPP6R1, PRDM9, PRDX1, PREX1, PRG2, PRG3, PRKACA, PRKAG2, PRKAR2A, PRKCZ, PRKD2, PROC, PROSER1, PROSER3, PRR12, PRR5, PRR5-ARHGAP8, PRRC2B, PRX, PSD4, PSPN, PTGES, PTGIR, PTPN21, PTPN23, PWWP2B, PXMP2, PXN, PYCARD, PYCR1, PYGL, PYGM, PYROXD2, QTRT1, RAB15, RAB20, RAB35, RAB4B, RAB5C, RAB8A, RABEP2, RALBP1, RANGAP1, RAPGEF1, RASGRF1, RBM14, RBM14-RBM4, RBM4, RBM47, RBM5, RCOR1, RDH13, REL, RELL1, REN, RET, RFLNA, RGPD1, RGS22, RHBDL2, RHO, RHOG, RHPN2, RIBC2, RITA1, RLN3, RNASE9, RNF222, RPGRIP1, RPL26L1, RPL36, RSPH14, RTEL1, RTN4RL1, RTP3, RUVBL2, RWDD2B, S100P, SACK1C, SAXO4, SBK1, SCAF1, SCAMP2, SCARB1, SCIN, SCN4A, SCRN2, SDC3, SDK2, SECISBP2, SELENOI, SELPLG, SEMA3C, SEMA3F, SEMA4G, SEMA7A, SEPTIN12, SEPTIN3, SERINC2, SERPINF1, SERPING1, SF1, SF3A1, SF3A3, SFPQ, SGMS2, SGPP1, SGSM2, SH2D6, SH2D7, SH3PXD2A, SH3PXD2B, SH3TC1, SHB, SHISAL1, SIAH1, SIAH2, SIGLEC6, SIGMAR1, SIPA1L3, SIRPB1, SIRPB2, SIRPD, SKP2, SLC10A1, SLC12A3, SLC14A1, SLC15A2, SLC15A3, SLC19A3, SLC20A1, SLC25A25, SLC25A35, SLC25A44, SLC27A1, SLC2A14, SLC2A9, SLC35H1, SLC36A3, SLC38A10, SLC38A8, SLC43A2, SLC44A2, SLC4A9, SLC5A6, SLC6A1, SLC6A12, SLC6A19, SLC6A2, SLC6A3, SLC6A4, SLC6A8, SLC8B1, SLC9A3, SLC9A8, SLC9D1, SLCO2A1, SLX9, SMAD6, SMAGP, SMARCC2, SMG5, SMG9, SMIM2, SMIM43, SNAP29, SNX33, SORCS2, SOX10, SPACA4, SPATA3, SPATA33, SPIDR, SPINK8, SPIRE2, SPNS2, SPPL2B, SPRED3, SPRR2G, SPTBN2, SPTBN5, SPTLC2, SQSTM1, SRRT, SRSF5, SSC5D, SSRP1, ST3GAL1, ST3GAL3, ST3GAL4, STAP2, STARD10, STH, STIP1, STK24, STON1-GTF2A1L, STUM, STX1A, SUFU, SULT2B1, SUPT7L, SURF4, SUSD2, SUSD3, SYDE1, SYN3, SYNE3, SYT17, SYTL3, SZRD1, TACC1, TAF1B, TAF4B, TAF6, TAF6L, TALDO1, TAOK1, TAOK2, TAS1R3, TBC1D10A, TCEA3, TCERG1L, TCHHL1, TDRD1, TDRP, TEAD3, TECR, TEN1, TEPSIN, TEX14, TEX44, TFAP2E, TFDP2, TGFB1I1, TGM1, THAP3, THAP8, TIMP3, TINAGL1, TINCR, TIPE1, TJP3, TLE2, TLE6, TLN1, TMBIM1, TMEM101, TMEM132A, TMEM132E, TMEM151B, TMEM156, TMEM184A, TMEM184B, TMEM270, TMEM38A, TMEM40, TMEM52B, TMEM63C, TMPRSS6, TMPRSS9, TNFRSF25, TNNT1, TOGARAM2, TOP3A, TOR1AIP2, TOR1B, TPD52L2, TPM4, TPSAB1, TPSD1, TRAF2, TRAPPC3, TRARG1, TREML1, TRIM14, TRIM49, TRIM49D2, TRIM6-TRIM34, TRIM60, TRIM64B, TRIML1, TRIML2, TRIOBP, TRIP4, TRMT1, TRPM1, TRPM7, TSKU, TSLIG3C, TTC31, TTC34, TTC7B, TUBA1C, TUBA4B, TULP1, TULP2, TXLNA, UBASH3B, UBE2K, UBE2L3, UBE4B, UBXN2A, ULK3, UMOD, UNC13D, UNK, UNKL, UQCRC1, USF2, USHBP1, USP10, USP5, VASP, VAV2, VGLL1, VGLL3, VGLL4, VIRMA, VSTM2L, VTI1A, VWA5B1, VWCE, WDR64, WDR81, WDR90, WDR91, WFDC1, WNT3, WNT7A, WNT7B, WRAP73, WTIP, XCR1, XPR1, XRCC2, YIF1B, YKT6, YWHAE, YWHAZ, ZBTB21, ZBTB3, ZBTB8B, ZC3H4, ZDHHC1, ZFP41, ZFP57, ZG16B, ZMAT5, ZMIZ2, ZNF165, ZNF175, ZNF208, ZNF254, ZNF296, ZNF3, ZNF320, ZNF350, ZNF354B, ZNF425, ZNF439, ZNF440, ZNF468, ZNF486, ZNF500, ZNF528, ZNF578, ZNF585B, ZNF600, ZNF655, ZNF681, ZNF706, ZNF729, ZNF730, ZNF780B, ZNF90, ZNRF4, ZSCAN21, ZSCAN4, ZSWIM4

Column: 41586_2020_2559_MOESM4_ESM.xlsx-Organ_devel_renal-name
Genes (536): ABHD16B, ABR, ACE, ACOT7, ACTRT2, ADAMTS7, ADAP1, ADCY3, ADCY5, ADGRB1, ADGRD2, ADGRL1, AFAP1, AGO2, AGPAT2, AGRN, AJUBA, AK8, ALPI, ANK1, ANKMY1, ANKRD2, ANKS6, ANO1, ANO9, ANXA4, AQP2, AQP6, ARHGAP8, ARHGEF3, ASGR1, ATN1, ATP11A, ATP4A, ATP4B, ATP6AP1, B9D1, BAHD1, BAIAP2L2, BAIAP3, BCAM, BCORL1, BICD2, BIRC7, BMP8B, BOP1, C16orf95, C1QTNF12, C2CD4C, C2orf81, CA5A, CACNA1H, CACNA1I, CACNA2D2, CALCA, CALCB, CAMK2B, CAMTA1, CAPN1, CARD10, CARD9, CBX4, CCDC74B, CCDC8, CCDC85C, CCND2, CCNE1, CCNK, CCR10, CD22, CD24, CDC42EP5, CDK18, CELSR2, CFAP119, CFAP157, CFAP77, CHAF1B, CHGA, CHLSN, CHRNG, CHST1, CIART, CIB4, CIPC, CLDN14, CLDN4, CLEC11A, CLEC18B, CLN8, CLRN2, CLSTN1, CNDP1, CNPY1, CNTFR, CNTROB, COL18A1, COL20A1, COL26A1, COPZ1, CORO7, CORO7-PAM16, CPNE9, CPPED1, CPT1B, CRB2, CRCT1, CROCC2, CRYBA2, CRYGN, CUL9, CYB561, CYBA, CYP2W1, DBH, DCLK3, DEFB104A, DEFB104B, DENND3, DGKQ, DGKZ, DIRAS3, DLG4, DLL1, DLX1, DMBT1, DNLZ, DOK7, DPEP1, DPP3, DPP6, DRC7, DUSP9, ECEL1, EFCC1, EFNA3, EHMT1, EIF4E2, ELAVL2, ELMOD3, ELOB, EMID1, EMX2, ENO2, EPN1, EPPK1, ERFE, ESPN, ESRRB, ETV4, EVX2, EXT2, FADS1, FAM222A, FCGR2C, FEV, FEZF1, FGFR2, FIGNL2, FLRT1, FLT4, FOXL1, FOXO6, FRMD1, FZR1, GADD45GIP1, GALNT9, GCGR, GDF11, GDI1, GGT6, GHRL, GJC2, GLI4, GLIS1, GLIS2, GMDS, GNAO1, GNB1L, GNRH2, GOLM1, GPC1, GPR162, GPR39, GRIK4, GRIK5, GSTM3, GTPBP1, HDAC10, HDAC4, HGFAC, HHIPL1, HJV, HOMER2, HOXA1, HOXA13, HOXA2, HOXA3, HOXA4, HOXB4, HOXB8, HOXB9, HOXC10, HOXC12, HOXC13, HOXC4, HOXC6, HOXC8, HOXC9, HOXD10, HOXD11, HOXD3, HOXD4, HOXD9, HS1BP3, HTR2B, HUNK, HYPK, IARS1, IDUA, IFT38, IGDCC3, IGSF8, IMPA2, INCA1, INPP5A, IQSEC3, ITM2C, ITPKA, JTB, KCNAB2, KCNC1, KCNG1, KCNH6, KCNJ9, KCNK4, KCNQ1, KCP, KCTD19, KDM4B, KIAA1217, KIF25, KIF26B, KLHDC7B, KLHL14, KLHL29, KLK14, KNDC1, KRT74, KRT85, KRTAP5-4, KYAT1, LACTBL1, LAMC3, LENG9, LGALS8, LHPP, LILRB3, LRATD1, LRRC14B, LRRC3C, LRRC46, LRRC8E, LRRN2, LRRN4, LRTM2, LY6G5C, LYPD2, LYRM4, LZTS2, MACROD1, MAD1L1, MAN2C1, MAP1LC3B2, MAPK15, MAT1A, MBP, MCTP2, MED29, MEIS3, METTL24, MMEL1, MMP17, MOS, MRC2, MSC, MSH6, MSI2, MSLN, MTA1, MTG1, MTHFD1L, MTRES1, MXD4, MYL3, MYMK, NAB2, NBEAL2, NCOR2, NCS1, NDRG4, NEIL2, NEU4, NEURL1B, NEURL3, NFAM1, NFASC, NHERF1, NID1, NINL, NKAIN4, NKX3-2, NOC2L, NOL4L, NPR2, NR2F1, NR2F2, NSMF, NSUN5, NTHL1, NUPR2, NXPH4, NYAP1, OTX1, OVOL1, OVOL2, OXGR1, P2RX3, PABPC4L, PARP1, PATZ1, PAX2, PAX9, PCBP3, PCDH8, PCGF3, PCNT, PCSK9, PDCD6, PDE9A, PDGFRB, PDYN, PDZD2, PDZD7, PEDS1-UBE2V1, PEX14, PGGHG, PHOX2A, PHYHD1, PIEZO1, PIMREG, PKNOX2, PLA2G2F, PLA2G6, PLEKHD1, PLEKHG4B, PLSCR3, PODNL1, POLL, POU3F3, PPFIBP2, PPIE, PPM1M, PPP2R2D, PRDM11, PRDM14, PRDM7, PRIMA1, PROSER2, PRRT1, PRTG, PTK6, PTK7, PTPA, PTRH1, QRFP, RAB11B, RAB11FIP5, RAB17, RAB6B, RAD51B, RAD51D, RADIL, RAI1, RASA3, RASL10A, RBP1, RBP5, RBPJL, RFX1, RFX2, RGMA, RGS12, RHBDF1, RING1, RNF40, RNH1, RP1L1, RPP25, RPS6KA2, RPTOR, RRM2, RSPH1, RSPO1, SALL1, SAMD11, SAPCD2, SARDH, SBNO2, SCART1, SCN4B, SCUBE1, SCX, SEC14L3, SELENOO, SEMA3B, SERINC4, SERPINA4, SERPINA5, SFXN2, SH2D3C, SH3GL1, SH3RF3, SHANK1, SHANK3, SIGIRR, SIM2, SKAP1, SLC16A8, SLC24A3, SLC25A45, SLC26A1, SLC37A1, SLC38A7, SLC41A3, SLC45A4, SLC6A13, SLC6A18, SLIT1, SLIT3, SMAD7, SMARCD3, SMIM10L2A, SMTNL2, SNX29, SOX3, SPACA9, SPATA31E1, SPDYE3, SPON2, SSTR3, STOX2, SULT4A1, TAL1, TBC1D14, TBC1D17, TBC1D22A, TBR1, TBX1, TBX2, TEKT4, TEKTIP1, TENM4, TFF2, TGM3, THAP7, TLE3, TMED1, TMEM120A, TMEM121, TMEM190, TMEM214, TMEM215, TMEM240, TMEM255B, TMEM72, TMEM94, TMPRSS4, TPCN1, TPCN2, TPGS1, TPK1, TPO, TPRA1, TRABD2B, TRAPPC9, TRIM62, TRIP13, TRPM5, TSEN2, TSPAN14, TSPAN4, TTC24, TTLL10, TTLL8, TUBB3, TWF2, UBE2V1, UBTD1, UCN3, ULBP3, ULK1, UNC5B, UNCX, UQCRHL, USH1G, USP6, VASN, VENTX, VILL, VSTM5, WFIKKN1, WFS1, WNT9A, WT1, ZACN, ZAN, ZBTB46, ZBTB7C, ZC3H7B, ZFR2, ZFYVE21, ZFYVE28, ZIC5, ZNF385C, ZNF423, ZNF497, ZNF516, ZNF574, ZNF687, ZNF692, ZNF710, ZNF831, ZNF835, ZNRF3, ZPBP

Column: 41586_2020_2559_MOESM4_ESM.xlsx-Lymphoid-name
Genes (1515): AADAC, AADACL2, ABCA9, ABCB7, ABCC11, ABCD1, ABCG1, ABHD17A, ABHD17B, ABHD6, ABI3, ABL2, ACOT4, ACOXL, ACY3, ACYP2, ADA, ADA2, ADAM17, ADAM19, ADAM29, ADAM8, ADGRE5, ADH1C, ADORA2A, ADORA3, ADRA2B, AEBP1, AFTPH, AGMAT, AIFM3, AIM2, AKAP11, AKNA, AKR7A3, ALDH16A1, ALG9, ALOX15, AMZ2, ANGPTL6, ANHX, ANKDD1A, ANKRD26, ANKRD44, ANKS1B, ANP32D, ANXA6, AP1G2, AP1M1, AP1S2, AP3D1, APBB1IP, APBB3, APELA, APOBEC3C, APOBEC3D, APOBEC3G, APOBEC3H, APOBR, APOL3, APOL6, ARF6, ARFRP1, ARHGAP11A, ARHGAP25, ARHGAP30, ARHGAP45, ARHGAP5, ARHGDIB, ARHGEF1, ARHGEF26, ARHGEF6, ARID4B, ARID5A, ARL1, ARL4C, ARMH1, ARRDC2, ASB13, ASB2, ASB3, ASF1B, ASIP, ASMT, ASNSD1, ASTL, ATF7IP, ATG10, ATG16L1, ATG4D, ATG5, ATP1B4, ATP8A1, ATP8B2, ATXN1L, ATXN7L1, AVEN, AVL9, AXIN1, B2M, B4GALNT1, B4GALT7, BAK1, BATF, BBS1, BCL11B, BCL2, BCL2A1, BCL3, BCL6, BCL7A, BCL9L, BDP1, BFSP2, BICDL1, BICRAL, BORCS8-MEF2B, BRAP, BRAT1, BRS3, BRWD3, BSCL2, BST2, BTBD18, BTBD2, BTG2, BTLA, BUB1, C10orf105, C16orf54, C16orf96, C19orf44, C1QBP, C1orf141, C1orf53, C1orf56, C22orf15, C2orf42, C3orf52, C3orf62, C9orf50, CA5A, CALCOCO2, CALM3, CAMK2D, CAMP, CAMSAP3, CAPSL, CAPZA1, CARNS1, CASP10, CASP7, CASP8, CASP8AP2, CATSPER2, CATSPERE, CATSPERH, CCDC124, CCDC146, CCDC159, CCDC32, CCDC6, CCDC73, CCDC78, CCDC88C, CCDC97, CCIN, CCL28, CCL3, CCL3L3, CCNB3, CCND3, CCNF, CCR1, CCR6, CCR7, CCR8, CCR9, CD180, CD1B, CD1C, CD1E, CD2, CD226, CD244, CD247, CD27, CD274, CD28, CD2BP2, CD300A, CD3D, CD3E, CD3G, CD40LG, CD46, CD48, CD5, CD53, CD58, CD5L, CD6, CD69, CD72, CD74, CD79A, CD81, CD82, CD83, CD84, CD8A, CD8B, CD96, CD99, CDC42SE1, CDC42SE2, CDCA7L, CDHR5, CDK13, CDKL4, CDKN1A, CDV3, CEACAM21, CEMP1, CENPM, CENPT, CEP290, CEP57L1, CEP70, CEP97, CERT1, CFAP161, CFAP54, CFAP73, CFLAR, CHEK2, CHERP, CHFR, CHI3L2, CHIC1, CHMP2A, CHORDC1, CHRAC1, CHRNA3, CHRNA5, CHST15, CIAO3, CIAPIN1, CIMAP1B, CIRBP, CLEC12A, CLEC17A, CLEC2D, CLEC4A, CLIP1, CLK1, CLPTM1, CNBP, CNOT1, CNP, COA1, COG4, COL14A1, COMMD2, COPRS, COPS7B, COQ7, CORO1A, CORO1B, COTL1, COX20, COX5B, COX7B2, CPA2, CPHXL, CPXCR1, CRB1, CRIP3, CRLF3, CRTAM, CRTC3, CSF2RA, CSK, CTLA4, CTNNBIP1, CTSC, CTSK, CTSS, CUL3, CXCL17, CXCR3, CXCR4, CXCR5, CXorf38, CYB561D2, CYBC1, CYLD, CYP2A6, CYP2A7, CYP2B6, CYP4B1, CYSLTR1, CYTH1, CYTH4, CYTIP, DAD1, DAO, DAP3, DARS1, DCAF15, DCDC2B, DCK, DCLRE1C, DDHD1, DDHD2, DDOST, DDX39A, DDX39B, DDX5, DECR1, DEF6, DEGS1, DENND10, DENND2D, DEPDC1B, DHDH, DHFR, DHTKD1, DHX30, DHX33, DHX34, DHX58, DIAPH1, DIP2A, DIPK1A, DLG3, DLL3, DNAJB11, DNAJC10, DNAJC5B, DNMT1, DNPEP, DOCK10, DOK2, DOK6, DOP1B, DPP4, DPP7, DPP8, DRAM2, DRC10, DRD3, DRG2, DTNB, DTX1, DUS2, DUS3L, DUSP2, DUSP22, DYNC2I2, E2F1, E2F2, E2F5, EBF1, ECD, ECSCR, ECT2L, EEF2, EEIG1, EFHD2, EFNA2, EGR2, EHD1, EHD3, EIF3I, EIF4G2, ELF1, ELL3, EMB, EML4, ENDOG, ENHO, ENTHD1, EPS15L1, ERBB3, ERCC2, ERCC6L, ERCC8, ERF, ERICH6B, ERV3-1, ESF1, ESRP2, ETFDH, ETS1, ETV1, EVI2A, EVI2B, EVL, EXD3, EXOC2, F11R, FAABTP, FAM107B, FAM117A, FAM117B, FAM120C, FAM167A, FAM168A, FAM171B, FAM177B, FAM228B, FAM3C, FAM53B, FAM78A, FANCA, FARP2, FBLIM1, FBP1, FBRS, FBXO10, FBXO5, FCAR, FCER2, FCGR2B, FCMR, FCN3, FCRL1, FCRL2, FCRL3, FCRL5, FCRLA, FCRLB, FERRY3, FGL2, FKBP5, FLG2, FLOT1, FLT3, FLT3LG, FLYWCH1, FLYWCH2, FMNL1, FN3KRP, FNBP1, FNDC3A, FOXM1, FOXP3, FTSJ3, FURIN, FYB1, FYN, GALK1, GBP2, GBP4, GCH1, GCNA, GCNT7, GCSAM, GDE1, GEMIN6, GFI1, GFM1, GFOD2, GFUS, GH1, GIMAP2, GIMAP8, GIN1, GIPC3, GKAP1, GLB1, GLE1, GLIPR2, GLMP, GLRA2, GLUD1, GMEB1, GNB1, GNE, GNG2, GNG7, GNRH1, GPALPP1, GPCPD1, GPR132, GPR171, GPR174, GPR18, GPR183, GPR63, GPR68, GPR75-ASB3, GRAMD1A, GRAP2, GRIN1, GRK6, GRK7, GRN, GRPEL2, GRXCR2, GSTA5, GSTM4, GTF2A1, GZMB, GZMK, H1-7, H2AC6, HACD3, HACL2, HADH, HAX1, HCFC1, HDAC7, HECA, HERPUD2, HGSNAT, HHLA2, HIPK1, HIVEP1, HIVEP2, HLA-A, HLA-B, HLA-C, HLA-DMA, HLA-DMB, HLA-DOB, HLA-DPA1, HLA-DPB1, HLA-DQA1, HLA-DQB1, HLA-DRA, HLA-DRB5, HLA-E, HNRNPA0, HNRNPA2B1, HNRNPH1, HNRNPL, HOOK3, HPGDS, HSD11B1L, HSP90AB1, HSPA6, HSPA8, HSPBP1, HSPD1, HSPE1, HSPH1, HTATSF1, HTR3A, HVCN1, HYCC1, HYKK, ICA1, ICAM1, ICAM3, ICAM5, ICOS, IDH2, IFI16, IFITM1, IFNA14, IFNAR2, IFNG, IFNGR1, IFNLR1, IFT54, IFT80, IFT81, IFTAP, IGF2BP3, IGSF1, IKBKB, IKZF1, IKZF2, IKZF3, IL10RA, IL12RB1, IL12RB2, IL13, IL17C, IL18R1, IL1R2, IL21, IL21R, IL23R, IL2RA, IL2RG, IL31RA, IL32, IL34, IL4I1, IL5RA, IL6ST, IL7R, INPP4A, INPP5E, INTS13, INTS6L, IPCEF1, IPO7, IQCN, IRAG2, IRAK3, IRF1, IRF2, IRF4, IRF5, IRF7, IRF8, ISG20, ITCH, ITGA4, ITGB4, ITGB7, ITIH1, ITK, ITPKB, IZUMO4, JADE2, JAGN1, JAML, KAT2A, KCNH3, KCNQ4, KCNS3, KDM2B, KDM5A, KDM6A, KDM6B, KDM8, KHSRP, KIAA1328, KIAA1549L, KIF15, KIF22, KIF3B, KIFC1, KIR2DL3, KIR2DL4, KIR3DL3, KIRREL2, KLF12, KLF13, KLF16, KLHDC3, KLHDC4, KLHL17, KLRC4-KLRK1, KLRD1, KLRG1, KLRK1, KNL1, KRTAP1-3, KRTAP10-8, KRTAP12-3, KRTAP9-4, KRTAP9-6, LAMP2, LAP3, LAPTM5, LAT, LAT2, LAX1, LCE1B, LCE2B, LCK, LCMT1, LCMT2, LCP2, LDHB, LEF1, LENG8, LEO1, LEPROTL1, LETMD1, LGALS13, LGALS14, LIAS, LIAT1, LILRB4, LIMD1, LIMD2, LIME1, LIN54, LIN7A, LINGO3, LINS1, LITAF, LMAN1, LMTK3, LNPEP, LONP1, LONP2, LONRF3, LPAR5, LPXN, LRP2, LRR1, LRRC2, LRRC3, LRRC63, LRRC72, LRTM1, LRWD1, LST1, LTA, LTB, LY86, LY9, LYSMD2, LZTFL1, M6PR, MALSU1, MAP1A, MAP2K1, MAP4K4, MARS2, MARVELD2, MAST1, MAST3, MATN1, MBD1, MBD5, MBOAT4, MCFD2, MCHR2, MCM3AP, MCOLN2, MDC1, MDFIC, MDM4, MED18, MED26, MEF2B, MESD, METTL23, METTL26, METTL2A, METTL2B, METTL8, MFAP1, MFN2, MFSD12, MGAT4A, MICAL1, MINDY2, MIOS, MKNK2, MMP25, MNDA, MOB1A, MOB3A, MOCS2, MOGS, MORC1, MORC4, MPEG1, MPHOSPH9, MPZL3, MR1, MROH1, MRPL11, MRPL12, MRPL3, MRPL39, MRPL4, MRPS28, MRPS31, MRTFB, MRTO4, MS4A1, MS4A12, MSL3, MSN, MSTO1, MTA3, MTHFD2L, MTRFR, MTX3, MVD, MYBL2, MYBPH, MYCBP, MYO1F, MYO1G, MYO1H, MYO9A, MZB1, N4BP2L2, NACAD, NAPSA, NASP, NBDY, NCAPG2, NCAPH2, NCK2, NCOA1, NCR2, NDFIP2, NDRG3, NDUFA12, NDUFA5, NDUFV2, NEIL1, NELFB, NEMF, NENF, NF1, NFATC3, NFKB1, NFKB2, NFKBID, NFKBIE, NFKBIL1, NIBAN3, NIN, NIPAL1, NLRC3, NLRC5, NLRP1, NLRP5, NMS, NOP53, NOTCH2, NOTCH4, NPIPB11, NR3C1, NR4A3, NSMCE1, NSUN4, NTMT1, NUB1, NUBP2, NUDT14, NUDT16, NUP50, NUPR1, NXPE3, OCIAD2, ODAD3, ODAD4, ODF1, OR10T2, OR2B2, OR2C1, OR2G6, OR2T7, OR4C15, OR4C3, OR4D11, OR52E8, OR56A3, OR5B21, OR5C1, ORAI2, OSBPL9, OSTF1, OTOA, OTUD5, OTUD7B, OXNAD1, P2RX5, P2RY10, P2RY11, P2RY8, PABPC1, PABPC4, PACRGL, PAG1, PAICS, PANX2, PAOX, PARP10, PARP14, PATL2, PBLD, PBXIP1, PCBP2, PCYT1B, PDE4A, PDE5A, PDE6D, PDE6H, PDIA3, PEAK1, PER3, PEX2, PGD, PHAX, PHC3, PHF1, PHF11, PHF19, PIGU, PIK3CB, PIK3CD, PIK3CG, PIK3IP1, PIK3R2, PIK3R5, PIM2, PIN4, PINK1, PIP4K2A, PIWIL1, PKNOX1, PLA2G15, PLAC8, PLCG2, PLEC, PLEK, PLEKHB2, PLEKHF1, PLEKHF2, PLEKHG1, PLXNC1, PMS2, PNMA1, PNMA5, PNOC, PNPLA6, PNRC2, POGLUT1, POLB, POLD1, POLD4, POLI, POLN, POLR1C, POLR2A, POLR2E, POM121C, POT1, POTEA, POU2F2, PPAN-P2RY11, PPIB, PPIL6, PPIP5K1, PPM1K, PPP1CB, PPP1R18, PPP1R3F, PPP2R5C, PPP3CC, PPP4C, PRAMEF19, PRAMEF4, PRDM1, PRDM15, PRDX2, PRDX4, PRG4, PRKCD, PRKCH, PRKCI, PRKCQ, PRKCSH, PRKD3, PRKRIP1, PRMT1, PROP1, PRR14, PRR14L, PRR7, PRRC2C, PRSS22, PRSS38, PSD, PSMB8, PSMC5, PTCRA, PTK2B, PTOV1, PTP4A1, PTP4A2, PTP4A3, PTPN18, PTPN2, PTPN6, PTPRC, PTPRCAP, PTPRJ, PTPRS, PTTG2, PUDP, PUS10, PVRIG, QNG1, QRICH1, QRICH2, R3HDM4, RAB11FIP3, RAB27A, RAB3B, RAB3D, RAB8B, RAC2, RAD17, RAD9A, RALGDS, RANBP2, RASAL1, RASEF, RASGRF2, RASGRP2, RASSF2, RASSF3, RASSF6, RAVER1, RBBP5, RBL1, RBL2, RBM33, RBM38, RBMS2, RBMX, RBMXL2, RBSN, RCAN3, RCBTB2, RCHY1, RCN3, RECK, RELA, RELB, RELT, RERE, RETREG3, RFFL, RGCC, RGS1, RGS10, RGS16, RGS19, RGS8, RGSL1, RHBDD1, RHBDF2, RHOF, RHOH, RILP, RILPL1, RIN3, RINT1, RIPOR1, RIPOR2, RLIM, RMI2, RMP64, RNASEH1, RNASET2, RNF125, RNF126, RNF146, RNF166, RNF167, RNF17, RNF19B, RNF212B, RNF213, RNF216, RNF24, RNFT2, RNPEP, RNPEPL1, RORA, RORC, RPA3, RPAP3, RPL13A, RPL14, RPL18A, RPL27, RPL4, RPL5, RPL9, RPP14, RPS11, RPS19BP1, RPS27, RPS6KA3, RPS9, RPSA, RPUSD1, RRAGB, RRAGD, RRAS2, RRP12, RRP1B, RRP7A, RRP9, RTF2, RTP5, RTTN, RUFY3, RUNX3, RXFP2, RYR1, S100A7, S1PR4, S1PR5, SACS, SAMD10, SAMD3, SAMHD1, SARAF, SASH3, SATB1, SBF2, SCIMP, SCNN1B, SDHC, SEC14L5, SEC16A, SELENOF, SELENON, SELL, SEMA4A, SEMA4D, SENP3, SEPTIN1, SEPTIN6, SEPTIN9, SERBP1, SERF2, SERINC5, SERPINI2, SERTM1, SETBP1, SETD6, SEZ6L2, SFI1, SFT2D2, SFXN1, SGCG, SGSM3, SH2B2, SH2B3, SH2D1A, SH3KBP1, SHD, SHISAL2A, SHMT1, SHOC1, SIGLEC5, SKP1, SLA, SLAMF1, SLAMF6, SLAMF7, SLC15A4, SLC15A5, SLC16A4, SLC1A2, SLC1A5, SLC25A10, SLC25A11, SLC25A13, SLC25A16, SLC25A19, SLC25A20, SLC25A26, SLC25A33, SLC25A38, SLC25A46, SLC25A52, SLC25A53, SLC27A5, SLC2A3, SLC2A5, SLC2A8, SLC33A2, SLC35A2, SLC35A4, SLC35E2B, SLC38A5, SLC38A6, SLC39A5, SLC49A4, SLC6A5, SLC71A2, SLC9C2, SLTM, SMAD1, SMAP1, SMAP2, SMARCA4, SMARCAD1, SMCHD1, SMCO2, SMIM7, SMKR1, SMPD4, SNAI3, SNAP23, SNF8, SNN, SNRNP70, SNRPB2, SNTB1, SNX11, SNX22, SNX25, SOHLH2, SORD, SORL1, SOWAHD, SP100, SP140, SPAG1, SPAG4, SPAM1, SPAST, SPATA18, SPATA2, SPATA21, SPATA24, SPATA2L, SPATA31H1, SPIB, SPINK4, SPMAP1, SPMIP7, SPN, SPOCK2, SPOUT1, SPTBN4, SPTSSA, SQOR, SRP9, SRRD, SRSF10, SRSF11, SRSF3, SRSF6, SRSF7, SSBP1, SSBP4, ST6GAL1, ST6GAL2, ST8SIA4, STAG3, STAP1, STAT4, STAT5B, STAU2, STEAP1B, STIM2, STK17A, STK17B, STK32A, STK32C, STMN3, STON1, STRIP2, STS, STX7, STXBP5L, SUB1, SUCLA2, SULT1A1, SUMO1, SWAP70, SYCP3, SYPL1, SYT9, SYVN1, TAB2, TADA2A, TAF4, TAGAP, TAGLN2, TAMALIN, TAPBPL, TARS3, TAS2R4, TATDN3, TBC1D1, TBC1D10B, TBC1D10C, TBC1D19, TBKBP1, TBL1XR1, TCF25, TCF7, TCL1A, TCOF1, TCP11, TCTN1, TDRD12, TEDC1, TEKT2, TENT4B, TENT5C, TESK1, TESPA1, TEX46, TEX9, TGFB1, TGIF2, TGIF2-RAB5IF, TGM6, THEMIS, THEMIS2, THOC2, TIAM1, TIFA, TIGIT, TIMD4, TIMM23, TIMMDC1, TKTL1, TLK2, TLR9, TMC6, TMC8, TMCO1, TMEM116, TMEM131L, TMEM154, TMEM175, TMEM202, TMEM243, TMEM268, TMEM50A, TMEM63A, TMEM64, TMEM87A, TMIGD2, TMPRSS11F, TMSB4X, TNF, TNFAIP3, TNFAIP8, TNFRSF13C, TNFRSF17, TNFRSF18, TNFRSF1B, TNFRSF4, TNFSF14, TNFSF8, TNFSF9, TNIP3, TNN, TNNI2, TNRC6B, TOR3A, TOR4A, TOX, TP53BP1, TPD52, TPST2, TPT1, TPTE, TPX2, TRA2B, TRABD, TRAF1, TRAPPC5, TRAT1, TRIAP1, TRIM25, TRIM28, TRIM44, TRIM47, TRIM69, TRIM8, TRMO, TRMT10C, TRPM8, TSN, TSPAN13, TSPAN16, TSPAN17, TSPYL2, TSR3, TSTD1, TTC39C, TTF1, TTLL6, TUBA4A, TUBB8, TUSC2, TUT1, TUT7, TVP23A, TWNK, TXK, TXNDC11, TYROBP, UACA, UBA52, UBAC2, UBALD2, UBASH3A, UBE2D2, UBE2E1, UBE2I, UBE2J1, UBE2M, UBE2V2, UBE4A, UBIAD1, UBQLN1, UBTF, UBTFL1, UBXN11, UFSP2, UMAD1, UMODL1, UNC93B1, UPF1, UPF2, UPK1A, USF1, USP1, USP11, USP12, USP33, USP38, USP7, USP8, UTP18, UTP6, VAMP1, VAV1, VIL1, VMP1, VOPP1, VPREB3, VPS52, VPS53, WBP4, WDPCP, WDR11, WDR18, WDR38, WDR82, WDR97, WIPF1, WNT10A, WWC3, XBP1, XKR6, XKRX, XPO5, XRRA1, YJU2, YY1AP1, ZBED6, ZBTB32, ZBTB39, ZBTB43, ZBTB7B, ZC3H11A, ZC3H12A, ZC3H12D, ZCCHC18, ZCCHC7, ZDHHC11B, ZDHHC12, ZDHHC20, ZFAND6, ZFP14, ZFP3, ZFP36, ZGPAT, ZKSCAN2, ZKSCAN5, ZMYND11, ZNF107, ZNF14, ZNF148, ZNF180, ZNF195, ZNF20, ZNF200, ZNF212, ZNF215, ZNF273, ZNF275, ZNF280C, ZNF280D, ZNF331, ZNF334, ZNF365, ZNF367, ZNF394, ZNF396, ZNF414, ZNF469, ZNF48, ZNF490, ZNF493, ZNF512, ZNF555, ZNF581, ZNF627, ZNF665, ZNF747, ZNF771, ZNF774, ZNF789, ZNF79, ZNF83, ZNF92, ZNRF3, ZP1, ZPBP2, ZSCAN10, ZSCAN12, ZSWIM5, ZWILCH

Column: 41586_2020_2559_MOESM4_ESM.xlsx-Myeloid_erythroid-name
Genes (611): A4GNT, ABCA6, ABCB10, ABCB5, ABCC1, ABCC6, ACSM1, ACTR1A, ADCK1, ADCY10, ADGRE1, ADGRE2, ADGRE3, AFG1L, AGAP4, AGAP5, AGTRAP, AHSP, AIMP2, AK4, AKAP19, AKR1C3, ALAS2, ALOX5, AMMECR1, ANGPT1, ANKRD12, ANKRD27, ANKRD36B, APEX2, APLF, AREL1, ARL9, ARRB2, ART4, ATAD5, ATG14, ATP2B4, ATP2C1, ATP6V0A2, ATP6V1D, ATP7A, ATP7B, ATP8B4, AVP, B4GALT5, BACH1, BCL2L13, BCR, BIRC6, BLVRA, BMP2K, BSPRY, BTK, BTNL8, BTRC, C11orf21, C1S, C20orf203, C21orf58, C3orf38, C4orf33, CAP1, CARF, CARMIL1, CASR, CASS4, CAT, CBFA2T3, CCDC177, CCDC22, CCPG1, CD200R1, CD33, CD36, CD52, CD86, CDADC1, CDC14A, CDC42, CDH23, CDK19, CDK6, CDT1, CEACAM3, CEP135, CEP250, CEP63, CFAP210, CFAP263, CHAC2, CHD6, CHIC2, CHID1, CHRM3, CHST11, CHST12, CIB3, CIITA, CISD2, CKLF-CMTM1, CLC, CLCN3, CLEC1A, CLEC2B, CLEC4C, CLEC4E, CLEC5A, CLIC2, CLNS1A, CMTM1, CNOT4, CNR2, CNRIP1, CNST, CNTRL, COL6A5, COMMD3, COPS3, COQ2, CPB2, CPLANE1, CPOX, CR1, CREG1, CRISP1, CRISP3, CYB5R4, CYBB, DCAF10, DCAF4L2, DCTN4, DCUN1D1, DEFB131A, DENND11, DENND4A, DMXL2, DNAAF4, DNAJC6, DOCK11, DOCK3, DOK3, DTWD2, DYNLT5, DYRK1A, E2F3, EAF2, EEF1AKMT1, EEF2K, EFHC2, EIF1AY, EIF2AK1, EIF2S1, EIF4G3, EIF5, ELL2, EMC3, EPB41, EPB42, EPC2, EPDR1, ERAL1, ERMAP, ERO1B, ETV6, F2RL3, FADS2, FAM20B, FANCB, FARSB, FBXL20, FCER1A, FCGR2A, FCGR3A, FCGR3B, FFAR2, FHDC1, FNBP1L, FNTB, FPR2, FRRS1, FUT6, FUT7, GAB2, GAB3, GABARAPL2, GABPB1, GALK2, GALNT7, GAPT, GATA1, GBGT1, GCLC, GCSAML, GFI1B, GLRX5, GLUL, GNPTAB, GP6, GPR141, GPR33, GPR65, GPS2, GRIN3A, GTPBP2, GTPBP6, GYPA, GYPB, GYPC, GYPE, H2AC4, H2AZ2, H4C13, HBA1, HBA2, HBB, HBD, HBE1, HBG1, HBG2, HBM, HELB, HEMGN, HEPACAM2, HERC1, HMBS, HMGB1, HMGCL, HNRNPF, HNRNPU, HPD, HS2ST1, HSH2D, HSP90B1, ICAM2, IDE, IFIT1B, IFT56, IGLL1, IGSF6, IHO1, IL15, IL17RA, IL18, IL18RAP, IL1B, IL22RA2, IL9R, INO80D, INPP5D, IQGAP2, IQSEC1, IRAK2, ITGAM, ITLN1, ITPR1, JARID2, KAT6A, KAT8, KATNAL1, KCNH8, KCNJ16, KIAA0513, KICS2, KLF1, KLHL18, KLRB1, KPNA3, LAIR1, LAMTOR2, LANCL3, LCP1, LGALS9, LIPA, LMO2, LNX2, LRP12, LRP3, LRRC8D, LXN, LY75-CD302, LYL1, LYN, LYPD8, LYRM7, MACC1, MAPK14, MARCHF8, MAX, MBOAT2, MCEMP1, MCTP1, MDM2, MED12L, MEGF9, MEIKIN, MEMO1, METTL22, METTL9, MFSD1, MFSD2A, MFSD6, MICALL2, MIGA2, MINPP1, MMADHC, MOB1B, MORN3, MPIG6B, MPO, MREG, MS4A3, MS4A6A, MTF1, MTMR8, MTPN, MTURN, MXI1, MYB, MYH11, NAA40, NAIF1, NAPEPLD, NATD1, NBAS, NCLN, NCOA2, NCOA4, NDUFA8, NDUFB6, NEK5, NEXMIF, NFE2, NFS1, NHLRC2, NKX6-3, NLK, NLRP3, NMI, NOXRED1, NPBWR1, NPL, NPRL3, NRIP1, NRROS, NSMAF, NUDT19, NUDT3, OLIG1, OPA1, OR10Z1, OR11G2, OR13A1, OR2AT4, OR2B11, OR2C3, OR2T6, OR52A1, OR52D1, OR8G5, OSM, P2RX1, P2RY12, PAGE1, PAK1, PAN3, PARP15, PARP2, PARVG, PASD1, PDCD10, PDE7A, PGK1, PHACTR1, PHKB, PHTF2, PI4K2A, PIGB, PIGBOS1, PIP4P1, PIP5K1B, PIWIL3, PKLR, PKM, PLAA, PMVK, PNP, POC5, POLE, POLK, POMT1, POU5F1B, PPP1R10, PPP3R1, PRAM1, PRICKLE3, PRIMPOL, PRKAB1, PRKACB, PRKAG1, PRKCB, PRMT3, PROKR1, PRPSAP2, PRSS57, PRTN3, PSMA6, PSMD12, PSMD3, PSTPIP2, PTCH2, PTGER3, PTGS1, PTPN7, PTX4, PYCR2, QPRT, QSOX2, RAB14, RAB27B, RABGGTB, RAN, RANBP10, RANBP9, RAP1A, RAP2B, RBX1, RCL1, RELCH, RETREG2, RFESD, RFT1, RGS18, RHAG, RHD, RHOA, RMDN1, RMDN3, RNASE3, RNASEH2B, RNF182, RNF2, RNF220, ROCK2, RPAP2, RPL37, RPN1, RPS10, RPS10-NUDT3, RPS23, RPS4Y2, RPS6KC1, RREB1, RSAD2, RSBN1L, RUBCNL, RUNX1, S100Z, SAMSN1, SCAI, SDHAF3, SEC14L4, SELP, SEMA6B, SESN3, SESTD1, SFMBT2, SGK3, SGMS1, SIGLEC10, SIGLEC15, SIGLEC8, SIGLEC9, SLA2, SLBP, SLC11A2, SLC1A6, SLC22A16, SLC23A3, SLC25A3, SLC25A40, SLC26A5, SLC30A6, SLC35F6, SLC40A1, SLC43A3, SLC66A1, SLC68A1, SLX4, SLX4IP, SMARCAL1, SMCO1, SMYD3, SNRPC, SNX20, SOD2, SPAG6, SPATA12, SPATA32, SPTA1, SRGN, SRRM2, ST3GAL2, ST8SIA6, STAG1, STAM, STAT3, STIM1, STMP1, STON2, STX3, SUCNR1, SUMO2, SUPT4H1, SYK, SYNGR1, SYNGR4, SYT12, SYT6, TADA3, TAF1, TBC1D22B, TBC1D23, TBK1, TBPL1, TDRKH, TEC, TET3, TFIP11, TFR2, TFRC, TIPE2, TKFC, TLCD4, TM7SF3, TMBIM4, TMCC2, TMEM140, TMEM143, TMEM144, TMEM14C, TMEM38B, TMEM68, TMEM9B, TMLHE, TOP1, TOP1MT, TOR1A, TPM3, TRAK2, TRAPPC11, TRIM10, TRIM22, TRIM5, TRIM58, TRMT1L, TRNAU1AP, TSHR, TSPAN32, TSPAN7, TUBB1, TUBGCP2, TXNRD3, TYK2, UBAC1, UBE2D3, UBE2Q2, UBR3, UCP2, USP24, USP32, USP48, USP6NL, VCL, VPS13C, VSIG4, VSIR, WDR12, WDR45, WHR1, WNK1, XPO7, YBX1, YOD1, YWHAH, ZBED4, ZBTB44, ZBTB48, ZC3H6, ZC3HAV1, ZDHHC2, ZFAND2B, ZFPM1, ZNF124, ZNF189, ZNF248, ZNF267, ZNF283, ZNF326, ZNF518B, ZNF556, ZNF564, ZNF695, ZNF709, ZNF800, ZNF804A, ZNF844, ZNRF1, ZSCAN16, ZSCAN5A, ZUP1
